Gene lists read by software from the paper's tables and supplementary files (Rummagene). Names were converted to human gene symbols, whatever the organism studied; row order is not kept.

Genes (6): ATF6, FBXW7, FOS, KLF4, SREBF1, XBP1
Column: 12864_2018_4719_MOESM4_ESM.xlsx--2vs-14_comparison-Upstream_Regulator
Caption: p-value cut-off of 0.01, we identified 6 and 55 upstream transcription regulators (TR) in -2vs-1**4**  Provides complete list of upstream regulator resulting from Ingenuity Pathway Analysis (IPA) analysis. Moreover, it provides additional discussion points, omitted from the main body of the manuscript. (XLSX 20 kb)

Genes (55): ATF4, CCND1, CCNE1, CDKN2A, CEBPA, CREB1, CREM, E2F1, E2F2, E2F3, E2F6, ECSIT, EPAS1, FOXM1, FOXO3, GATA1, HIF1A, ID3, IRF1, IRF3, IRF5, IRF7, KDM5B, MEF2D, MITF, MXI1, MYB, MYC, MYCN, NFATC2, NFKB1, NFKBIA, NKX2-3, NUPR1, PDX1, PPARGC1B, RB1, RBL1, RCAN1, RELA, SMARCA4, SMARCB1, SREBF1, SREBF2, STAT1, STAT2, TAL1, TBX2, TCF3, TCF7L2, TOB1, TP53, TRIM24, WT1, XBP1
Column: 12864_2018_4719_MOESM4_ESM.xlsx-1vs-14_comparison-Upstream_Regulator

Paper: PMC5934875
